Paper: PMC12685885 (part 5 of 13)
Source: Rummagene, which extracts columns of genes from supplementary tables. Genes are given as human symbols even where the study used another organism, and not in the table's order.

Column: Table1.xlsx-Table_S9-Du_PanCancer_DPT_PanFib
Genes (474): ABCA10, ABCA6, ABCA8, ABCA9, ABCC9, ABHD14A, ABHD14B, ABLIM1, ACAT1, ACVRL1, ADAM33, ADAMTS1, ADAMTSL3, ADCY3, ADD3, ADGRA2, ADH1B, ADIRF, AGTR1, AKAP12, AKR1C2, AKR1C3, ALDH1A1, ANG, ANGPTL1, ANK2, ANKRD35, APOBEC3C, APOD, AR, ARHGEF26, ARMCX1, ARRDC3, ATP5PO, AUH, B3GALNT1, BCHE, BCL6, BEX3, BEX4, BICC1, BIN1, BOC, BOD1, BTG2, C16orf89, C1QTNF2, C1QTNF4, C1R, C1orf21, C3, C7, CAB39L, CALHM2, CAMK1, CAPN6, CARMIL1, CAT, CBX6, CCDC66, CCDC8, CCDC80, CCNG1, CCNH, CD248, CD302, CD34, CDC42EP4, CDKN1C, CDKN2C, CDO1, CDON, CELF2, CENPW, CEP126, CFD, CFH, CHRDL1, CHST7, CIRBP, CKB, CKS1B, CLDN11, CLIC2, CLU, CMBL, CNTN1, COL14A1, COL15A1, COLEC11, COLEC12, COPRS, COQ8A, CPVL, CPXM1, CPXM2, CRABP2, CRBN, CREBL2, CRISPLD1, CRY2, CRYL1, CSAD, CST3, CTSF, CXCL12, CYB561A3, CYB5A, CYBRD1, CYP1B1, CYP27A1, CYRIA, DCLK1, DCN, DDAH2, DEPP1, DEPTOR, DHRS12, DHRS3, DIRAS3, DPH5, DPT, DYNC2LI1, DZIP3, EBF1, ECHDC2, ECI2, ECM2, EGFR, EIF3E, EIF3L, EIF4A2, ENOSF1, EPB41L2, EPHX1, EPHX2, EPM2AIP1, F10, FAHD2B, FAM110B, FAM20A, FAM217B, FAM43A, FAXDC2, FBL, FBLN1, FBLN5, FBLN7, FBXO17, FCGRT, FGF7, FGFR1, FGL2, FKBP5, FLRT2, FMO1, FMO2, FOXN3, FOXO3, FOXP2, FREM1, FUCA1, FXYD1, FXYD6, FZD7, GALM, GALNT16, GAS1, GCC2, GFRA1, GLO1, GLUL, GNB5, GNPDA1, GPC3, GPNMB, GPX3, GSN, GSTA4, GSTM3, GSTM4, GSTM5, H4C3, HADH, HAND2, HEYL, HIBADH, HIBCH, HMGB2, HSD17B11, HSD17B14, HSPB6, IGF1, IGF2, IGFBP4, IGSF10, IGSF8, IL11RA, IL16, IL33, IMPDH2, INS, INSR, IQGAP2, ITM2A, JADE1, JAM2, KAT8, KCNN3, KCTD12, KLHDC8B, KRCC1, LAMA2, LARP6, LDB2, LEPR, LGALS3, LHFPL2, LHFPL6, LPAR1, LRIG3, LRP1, LRRN4CL, LYRM9, MAFB, MAOB, MAP7D3, MATN2, MBP, MCUB, MCUR1, MEIS1, MEIS2, MEOX2, MGP, MGST1, MIS18BP1, MITF, MNAT1, MOB3B, MORC4, MT1A, MT1M, MT1X, MTARC2, MTUS1, MYC, MZT2A, N4BP2L1, NAALADL2, NAP1L5, NAV3, NCALD, NCOA1, NDN, NDRG2, NEGR1, NFIA, NFIB, NFIX, NFX1, NGFR, NIBAN1, NMT2, NOP53, NOVA1, NPDC1, NR1H3, NR2F1, NR2F2, NRP1, NRXN2, NTHL1, NTRK2, NUCKS1, OAF, OBSL1, OGFRL1, OGN, OLFML1, OLFML3, OMD, OSR1, OSR2, PALM, PBX1, PBX3, PCDH18, PCDH9, PCYOX1, PDCD4, PDE1A, PDGFRL, PDK4, PEBP1, PEG10, PEG3, PFKM, PHIP, PHYHD1, PID1, PIK3R1, PLAGL1, PLBD1, PLEKHH2, PLPBP, PLSCR4, PLTP, PLXDC1, PNISR, PODN, POLR2J3, POLR2M, PPM1B, PPP3CA, PRELP, PREX2, PROS1, PRXL2A, PSIP1, PTCD3, PTGDS, PTGER3, PTGFR, PTGR3, PTN, PTPRS, QPRT, RAB3IL1, RAI2, RALGDS, RAMP2, RARA, RARG, RASD1, RBMX, RDH14, RERG, RFC1, RFK, RGL1, RGMA, RGMB, RHOBTB3, RHOJ, RHOU, RNASE4, RNASET2, RNF146, RNF217, RORA, RPL13A, RPL21, RPL23, RPL23A, RPL27A, RPL31, RPL34, RPL35A, RPL38, RPL7, RPL9, RPRD2, RPS10, RPS17, RPS2, RPS20, RPS27, RPS29, RSL1D1, RSL24D1, RSPO3, RUNX1T1, SAMHD1, SASH1, SAV1, SCN7A, SCPEP1, SCRG1, SELENBP1, SELENOP, SEPTIN1, SEPTIN6, SERPINF1, SESN1, SESN3, SETBP1, SFRP1, SFRP2, SH3BP5, SH3KBP1, SLC16A2, SLC25A4, SLC27A1, SLC40A1, SLC7A2, SLC7A8, SLIT2, SLIT3, SMAD5, SMARCA2, SMDT1, SMIM19, SMOC2, SNAI2, SNAP47, SNUPN, SOCS2, SOD3, SPARCL1, SPART, SPATA6, SPRED2, SPRY1, SPRY2, SPTBN1, SRPX, SRSF5, SRSF8, SSPN, ST13, STEAP2, STEAP4, SULT1A1, SVEP1, SYCE1L, SYNGR1, TBC1D4, TBX18, TCEA2, TCEA3, TCEAL1, TCF7L2, TCN2, TFAM, TFDP2, TGFBR3, THBS4, THRA, TMPO, TMT1A, TRIL, TRIM2, TRMT10C, TRMT11, TSC22D4, TSHZ2, TSPYL4, TSTD1, TTC8, TUG1, TWIST2, TXNIP, USP53, VAMP2, VEGFD, VIPR2, VLDLR, WDFY2, WDTC1, WWP1, ZBTB16, ZBTB20, ZC3H6, ZFAND1, ZFHX4, ZFYVE21, ZNF106, ZNF331, ZNF423, ZNF704, ZNF771, ZNF791, ZNF90

Column: Table1.xlsx-Table_S9-Du_PanCancer_ECM_TPC
Genes (457): ABCC9, ABRACL, ACAN, ACOT13, ACP5, ACTR2, ACVR1, ADA, ADAM12, ADAM19, ADAM9, ADAMTS12, ADAMTS14, ADAMTS2, ADAP2, ADCY4, ADD3, ADGRA2, ADISSP, AFAP1, AGRN, AKT1, ANAPC5, ANKRD28, ANKRD50, ANKS3, ANPEP, ANXA6, AP2S1, AP3M2, APCDD1, ARHGAP18, ARHGAP26, ARHGAP35, ARHGDIB, ARHGEF1, ARHGEF12, ARHGEF17, ARPC3, ARSA, ASPN, ATP5F1E, ATP5MF, BAX, BID, BMP1, BOLA3, C1QTNF6, C1orf122, CADM1, CALU, CAPNS1, CCDC102B, CCDC28B, CCR10, CD248, CD276, CD40, CD63, CDC42BPA, CDC42BPB, CDC42EP5, CDH11, CDKL5, CERCAM, CFI, CHCHD1, CHCHD5, CHN1, CHST11, CKAP4, CLEC11A, CLIC1, CLIP2, CMTM3, COL12A1, COL15A1, COL16A1, COL18A1, COL1A1, COL1A2, COL3A1, COL4A1, COL4A2, COL5A1, COL5A2, COL5A3, COL6A1, COL6A2, COL6A3, COLGALT1, COMMD10, COPG1, COPZ1, COTL1, COX16, CPSF2, CPXM1, CSPG4, CTSB, CTSK, CYB561D2, CYBA, CYBC1, CYGB, CYTH3, DAB2IP, DBN1, DCAF7, DCBLD2, DCTD, DDX41, DENND2A, DLGAP4, DMTF1, DNAJC15, DOCK6, DPAGT1, DPM2, DPY19L2, EBF2, ECE1, ECM1, ECM2, EDNRA, EFEMP2, EFHD2, EFNB1, EGFL6, EGFLAM, EIF4E2, EIF4EBP1, EIF4G3, ELMOD2, ELOVL1, EMILIN1, EMP3, ENC1, ENO1, ENPEP, ENTPD1, ENTPD4, EPB41L1, EPHA3, EPS8L1, ERAP2, ESRRA, ETS1, EVA1B, F2R, F3, FAM114A1, FAM20C, FAT1, FBN1, FHL3, FJX1, FKBP10, FMNL3, FN1, FOXS1, FSTL1, FURIN, FXYD5, FYN, G0S2, G6PC3, GALNS, GANAB, GBA1, GJC1, GLIPR1, GMFG, GMPPB, GNG2, GOLIM4, GPC1, GPM6B, GPR107, GPSM3, GPX7, GRN, GUCY1A2, HEG1, HM13, HSD11B2, HSP90B1, HTRA3, HYAL2, HYOU1, IFI27L2, IGFBP2, IKBIP, IL10RB, IL13RA1, INKA1, INPPL1, ISOC2, ITGA1, ITGAV, ITGB1, ITPRIPL2, JKAMP, JOSD2, KCNJ8, KCNK6, KDELR2, KDELR3, KIRREL1, KLHL5, KNOP1, LAMA4, LAMB1, LAMB2, LAMB3, LAMC1, LAMP2, LAMTOR2, LASP1, LCP2, LEO1, LGALS1, LGALS3BP, LHFPL2, LIMD2, LINGO1, LIPA, LMF2, LOX, LOXL2, LRCH4, LUM, LYPD1, LZTS1, MAGED1, MARCKS, MARCKSL1, MCU, MDFIC, MED8, MEST, METRN, MFSD12, MGAT4B, MLEC, MMP11, MMP14, MRC2, MRPL36, MRPL41, MSL3, MXRA5, MXRA8, MYDGF, MYH9, MYO1B, MYOF, NAV1, NCSTN, NDC80, NDUFA7, NECTIN1, NES, NF1, NFATC4, NHLRC3, NICOL1, NID1, NID2, NIN, NME1, NME2, NOTCH1, NOTCH3, NQO1, NREP, NRP1, NUDT5, OAF, ODF2L, OGT, OLFML2A, OLFML2B, OLFML3, ORAI3, ORMDL2, OS9, OSTC, OXLD1, P3H1, P3H2, P3H3, P3H4, P4HA2, P4HB, PAG1, PAMR1, PAPSS1, PAPSS2, PARD6G, PARVB, PCDH1, PCED1A, PCOLCE, PDGFRB, PDIA4, PDIA5, PEAK1, PEAR1, PEMT, PFN1, PGD, PIEZO1, PIEZO2, PIK3CA, PLAU, PLEKHG2, PLIN3, PLOD1, PLOD3, PLPPR4, PLXDC1, PLXNA1, PLXNB2, PLXND1, POR, POSTN, PPFIBP1, PPIB, PPIC, PPP1R9B, PRDX4, PRKCSH, PRRC1, PRRX1, PRSS23, PTGFRN, PTK7, PTPA, PTRHD1, PXDN, QPRT, RAB31, RAB6B, RAB9A, RAI14, RAPH1, RASD2, RCN1, RCN3, REEP3, RFTN1, RFXANK, RHBDL2, RHOC, ROBO1, RPN1, RPN2, RRBP1, S100A10, S100A11, S1PR3, SDF2L1, SEC13, SEC61A1, SEMA5A, SEPTIN11, SERF2, SERPINE2, SERPINF1, SERPINH1, SH2B3, SH2D3C, SH3BGRL3, SLC12A2, SLC29A1, SLC39A10, SLC39A3, SLC39A7, SLC44A2, SLC6A1, SLC75A1, SMARCB1, SMC4, SMYD2, SPARC, SPATC1L, SPATS2L, SPG11, SPON2, SPRED1, SPRY4, SRM, SRPRB, SSR3, ST3GAL2, STARD4, STK17B, SULF1, TACO1, TAX1BP3, TBX2, TCIRG1, TDO2, TESC, TFPI, TGFB1, THY1, TIMM17A, TIMP1, TLE5, TM9SF2, TMED3, TMED9, TMEM167A, TMEM185A, TMEM204, TMEM258, TMEM87B, TMSB10, TMX3, TNC, TNFAIP1, TNFAIP6, TNFRSF21, TNS3, TP53, TP53I3, TPPP3, TRAM2, TRAPPC5, TRIB2, TRPC6, TRPM7, TSPAN15, TSPAN5, TSPAN6, TUSC3, TXNDC17, UACA, UNC5B, UROS, VAMP8, VCAN, VIRMA, VOPP1, WDR18, WIPI1, YIF1A, YIF1B, YIPF3, ZBTB46, ZMAT3, ZMPSTE24, ZNF362, ZNF532, ZNHIT1

Column: Table1.xlsx-Table_S9-Du_PanCancer_FABP4_PanPC
Genes (242): AAMP, ABCA5, ABCA8, ABCC9, ADAMTS5, ADCY3, ADCY4, ADD3, ADGRF5, ADH1B, ADISSP, AGTR1, ALDH1A1, ANGPT1, ANKRD44, ANKRD46, APOC1, APOLD1, ARHGAP15, ARHGAP42, ARHGAP6, ARHGDIB, ASAH1, ASPN, ATP5PO, AVPR1A, BLOC1S4, C1orf54, C7, CA2, CA4, CADM1, CAT, CAVIN2, CBR4, CCDC102B, CCDC66, CCND1, CCR10, CD36, CD4, CHRD, CHST2, CHST7, CKLF, CNGA1, COL21A1, COL25A1, COLEC11, COX4I2, COXFA4L2, CPE, CPM, CSAD, CSTF3, CTRB2, CTSD, CXCR4, CYGB, DAAM2, DCBLD1, DENND3, DLC1, DPY19L2, EBF2, ECM2, EDNRB, ELMOD3, EMCN, ENPEP, EPB41L1, EPB41L2, EPHB6, EPHX1, EVL, EZR, F10, FABP4, FABP5, FAM13C, FAM162A, FAM162B, FBLN1, FBXO8, FCGRT, FDX1, FGD4, FIGN, FNBP1L, FRMD3, FXYD2, FXYD6, GAS6, GCC2, GJA4, GJC1, GNG11, GPAT2, GPRIN3, GPX3, GRK5, GSTM3, GUCY1A2, GYPC, HGF, HIGD1B, HMGB2, HMOX2, HNMT, HNRNPH2, HOXA5, HRC, HSD17B11, HTR1F, ICAM2, IDH3G, IGFBP2, IGFBP6, IGFBP7, IMMP2L, IMPA2, INS, ITM2C, JADE1, KCNE4, KCNJ8, KCNK17, KITLG, KLHL23, KNOP1, LAMC3, LAPTM4A, LHFPL6, LPL, LRPAP1, LURAP1L, LZTS1, MAP1B, MAP1LC3A, MAPK10, MDK, MED4, MLH3, MRPS11, MTUS1, MYBBP1A, MYO1B, NAP1L5, NCALD, NCK2, NDN, NDRG2, NDUFA13, NDUFB8, NHLRC3, NKTR, NMRAL1, NOSTRIN, NPDC1, NR1H3, OAF, OAZ2, OLFML3, P2RY14, PACSIN3, PAG1, PAMR1, PCDH17, PDE1B, PDE1C, PDGFRB, PDS5B, PGM5, PIEZO2, PIGP, PIK3R1, PLOD1, PPARG, PROCR, PRR16, PRXL2A, PTEN, PTGER3, PTH1R, PYCR2, QPRT, RAPH1, RASD2, RBP1, REG1A, RGS5, RNF152, ROGDI, RPL36A, RPS10, SASH1, SCN4B, SELENBP1, SELENOP, SEPTIN1, SEPTIN11, SEPTIN4, SEPTIN7, SGCE, SHPRH, SKAP2, SLC12A2, SLC38A11, SLC43A3, SPARCL1, SPECC1, SPINK1, SPP1, SPRY1, SPRY2, STEAP4, STIM2, SULT1A1, SYNGR1, TBX3, TCF21, TESC, TFPI, THBS4, TMBIM4, TMEM106C, TMEM204, TMEM273, TMEM38B, TMSB4X, TMT1A, TNFRSF21, TNS2, TSHZ2, TTC14, TXNIP, WASF2, WNT6, YAF2, ZHX1, ZMYND8, ZNF641

Column: Table1.xlsx-Table_S9-Du_PanCancer_Fibrogenic_TPC
Genes (1277): A1BG, ABCA1, ABCA6, ABCB8, ABCC5, ABI3BP, ABL2, ABRACL, ACAP3, ACBD3, ACKR4, ACSL1, ACVR1, ACVRL1, ADAM12, ADAM19, ADAMTS12, ADAMTS14, ADAMTS2, ADAMTS7, ADAMTSL2, ADD3, ADGRL1, ADPGK, AEBP1, AFAP1, AFG3L2, AGGF1, AGPAT2, AGPAT3, AGT, AHNAK, AIRIM, AKIP1, AKR1A1, AKT2, ALDH18A1, ALDH1A3, ALDH1L2, ALDOA, ALG1, ALG2, AMOTL1, ANAPC1, ANAPC5, ANGPTL2, ANKH, ANKRD28, ANKRD35, ANKRD52, ANPEP, ANTXR1, ANTXR2, ANXA2, ANXA5, AP3B1, AP3M2, APOC1, APOD, APOE, AQP1, ARAP1, ARF4, ARFGAP1, ARHGAP35, ARHGEF1, ARHGEF40, ARL4C, ARL5A, ARMC9, ARPC1B, ARSA, ASPH, ASPN, ASXL2, ATAT1, ATG9A, ATM, ATP6V0C, ATP8B2, ATP9A, ATXN2L, AUP1, AUTS2, AVL9, AZIN1, B3GAT3, B3GNT9, B4GALT1, BACC1, BACE1, BAG2, BASP1, BBLN, BCAT1, BCL2L12, BET1L, BEX4, BGN, BICC1, BICD1, BICD2, BID, BLMH, BLTP2, BLTP3B, BMP1, BMP4, BMPR2, BNC2, BOC, BPGM, BSCL2, BTBD19, BTBD2, C11orf24, C12orf75, C12orf76, C15orf61, C18orf32, C1QTNF5, C1QTNF6, C1R, C1RL, C1S, C1orf122, C1orf50, C20orf96, C3, C3orf80, C6orf120, C6orf89, C7, C8orf76, CACFD1, CALHM2, CALHM5, CALU, CAMK2D, CANT1, CASK, CBFB, CBLB, CBX3, CBY1, CCDC34, CCDC6, CCDC74A, CCDC8, CCDC80, CCL26, CCN4, CCNB1IP1, CCNL2, CCNT2, CCNY, CCSER2, CD109, CD200, CD276, CD55, CD68, CD99, CDC16, CDC42BPB, CDC42EP1, CDH11, CDH13, CDK10, CDK14, CDK16, CDK2AP1, CDK5RAP3, CDK6, CDKL5, CDKN2A, CDR2L, CELF2, CEP164, CEP170, CERCAM, CFI, CGGBP1, CHD3, CHIC2, CHID1, CHPF, CHPF2, CHST11, CHST15, CIBAR1, CISD1, CKAP4, CLCN7, CLEC11A, CLEC2B, CLIP2, CLIP3, CLNS1A, CLSTN1, CLTC, CMBL, CMTM3, CNIH1, CNN2, CNOT10, CNOT8, CNPY3, COL10A1, COL11A1, COL12A1, COL15A1, COL16A1, COL18A1, COL1A1, COL1A2, COL27A1, COL3A1, COL4A1, COL4A2, COL5A1, COL5A2, COL5A3, COL6A1, COL6A2, COL6A3, COL7A1, COL8A1, COLGALT1, COPA, COPB2, COPG1, COX16, CPED1, CPT1C, CPXM1, CRABP2, CREB3L1, CROCC, CRTAP, CRYL1, CSGALNACT2, CSTF1, CTHRC1, CTIF, CTSA, CTSB, CTSF, CTSK, CUL4A, CXCL14, CXXC5, CYB561, CYBRD1, CYFIP2, CYP1B1, CYP27A1, CYP2U1, CYTH3, DAAM1, DAB2, DACT1, DAP, DAPK3, DAXX, DBN1, DCAF12, DCBLD2, DCLK1, DCN, DCP2, DCTN5, DDHD2, DDOST, DDX19B, DERL1, DERL3, DGKA, DHDDS, DHRSX, DIO2, DIP2A, DIP2C, DLG4, DLG5, DLGAP4, DMTF1, DNAJC25-GNG10, DNAJC4, DNM1, DOCK1, DOK4, DONSON, DPH7, DPM2, DPYSL3, DSE, DSEL, DTX4, DUSP6, DVL3, DYM, DYRK2, DZIP1, E2F4, ECM1, ECPAS, EDEM1, EEF2, EFEMP1, EFEMP2, EFNB1, EGFL7, EGLN2, EHBP1, EHMT2, EIF4E2, EIF4EBP1, ELAC2, ELL, ELMOD3, ELN, ELOVL1, ELP2, EMC10, EMILIN1, EML4, EMP1, EMP3, ENC1, ENO1, ENTPD4, EOLA2, EP400, EPDR1, EPHB3, ERAP1, ERBB2, ERBIN, ERLIN1, ERRFI1, ESYT2, ETHE1, ETV1, EVA1A, EXOSC10, EXT1, F2R, F3, FAAP100, FAAP20, FADS2, FAM110B, FAM114A1, FAM168A, FAM20C, FAM3C, FAP, FARSA, FASTKD2, FBLN1, FBLN2, FBLN5, FBLN7, FBN1, FBN2, FBXL4, FBXO38, FBXO44, FCGRT, FHL3, FIBIN, FKBP10, FKBP11, FKBP14, FKBP7, FKBP9, FLAD1, FLCN, FLNB, FMNL3, FMO2, FMOD, FN1, FNBP1, FNDC1, FNDC3B, FNDC4, FOXS1, FRMD6, FSCN1, FSTL1, FTSJ1, FUOM, FUT8, FXYD5, G0S2, G6PC3, GABARAP, GABBR1, GALK1, GALNS, GALNT1, GALNT2, GARS1, GAS1, GASK1B, GCFC2, GCN1, GDE1, GDI2, GGT5, GIT2, GLG1, GLI2, GLI3, GLIPR1, GLIPR2, GLMP, GLT8D1, GLT8D2, GMPPA, GNG10, GNG2, GOLGA2, GOLGA3, GOLM1, GOLM2, GOLT1B, GOPC, GORASP1, GORASP2, GPAT4, GPC1, GPC3, GPC4, GPM6B, GPNMB, GPR107, GPR153, GPR180, GPX1, GPX7, GPX8, GREM1, GRM8, GRN, GRP, GSE1, GSTM1, GULP1, H6PD, HACD4, HADH, HAS2, HDAC2, HDAC7, HDLBP, HEBP1, HECTD3, HEG1, HEPH, HERC2, HEXB, HEY1, HGS, HIC1, HIGD2A, HM13, HMGB3, HMGN1, HMGN4, HMGXB3, HOMER3, HOXB3, HPS4, HS2ST1, HSD11B1, HSD11B2, HSD3B7, HSPG2, HTRA1, HTRA3, HYOU1, IARS1, ICAM3, IDH2, IFFO1, IFI44, IFNGR2, IFT20, IGF1R, IGF2, IGF2R, IGFBP3, IGSF8, IKBIP, IL10RB, IL15RA, IL4R, IMPDH1, INAFM1, INHBA, INPPL1, INSIG1, INTS10, IPO5, IRS1, ISCA2, ISLR, ITGA11, ITGA5, ITGAV, ITGB5, ITGBL1, ITPKC, ITPRIPL2, IVNS1ABP, JAK2, JCAD, JDP2, JMJD1C, JTB, KAT2A, KATNAL1, KCNK6, KCTD12, KCTD15, KCTD7, KDELR1, KDELR2, KDELR3, KDM1A, KDM4B, KDM5B, KIAA0930, KIAA1217, KIAA1586, KIFAP3, KLF3, KLHL22, KLHL9, KMT2D, KMT5B, KPNA3, KRT19, KRTCAP2, L3HYPDH, LAGE3, LAMA2, LAMA4, LAMB1, LAMP5, LAYN, LCA5, LCAT, LEF1, LENG8, LFNG, LGALS1, LGALS9, LHFPL2, LIMD2, LMAN1, LMF2, LMO7, LOX, LOXL1, LOXL2, LPAR6, LPIN2, LRCH1, LRIG1, LRP1, LRP10, LRP3, LRRC28, LRRC59, LSP1, LTBP1, LTBP2, LTBP3, LTBP4, LUM, LXN, LY6E, LY96, LYST, MACF1, MAF, MAGED1, MAN1A1, MAN2A1, MAN2B1, MAN2C1, MAP3K4, MAP3K7, MAP4K4, MAP4K5, MAPK14, MAPK6, MAPK8IP3, MAPKAP1, MARK3, MARK4, MARS1, MARVELD1, MAST2, MAZ, MBD1, MBOAT2, MBTPS1, MCC, MCEE, MCOLN1, MDFI, MDFIC, MDK, MED12, MED24, MED8, MEDAG, MEGF8, MEIS3, MEST, MFAP2, MFAP4, MFSD12, MGA, MGAT1, MGP, MICAL2, MICALL2, MICU1, MIF, MIIP, MIS18BP1, MITF, MKKS, MLLT1, MLXIP, MMP11, MMP14, MMP16, MMP19, MMP2, MMP23B, MMP28, MMP9, MMS19, MOB3A, MOGS, MOSPD1, MPDU1, MPST, MPZL1, MRC2, MRPL17, MRPL41, MRTFA, MSL1, MT-ATP8, MT-ND4L, MTA1, MTHFD1, MTSS2, MXRA5, MXRA7, MXRA8, MYDGF, MYH10, MYH9, MYO1D, MYO6, MYO9B, MYOF, MZT2A, NARF, NAV1, NBL1, NBPF1, NBPF10, NBPF14, NBPF15, NBPF19, NBPF26, NCOR2, NDE1, NEDD4, NEO1, NFIC, NFIX, NFX1, NHERF2, NHLRC3, NHSL2, NICOL1, NID1, NID2, NIPSNAP1, NKAPD1, NLRP1, NME2, NME6, NNMT, NONO, NOP2, NOTCH1, NOTCH2, NOTCH2NLA, NPC2, NPRL3, NR2C1, NRBP1, NREP, NRP2, NRSN2, NSD1, NT5E, NTM, NUCB2, NUDCD3, NUDT18, NUP160, NUPR1, NUS1, OAF, OAS3, OBSL1, ODF2L, OGT, OLFM2, OLFML2B, OLFML3, ORAI2, ORAI3, OSBPL8, OSTC, OTUD7B, OVCA2, P3H1, P3H3, P3H4, P4HA1, P4HA2, P4HB, PACS1, PAFAH1B2, PALLD, PAM, PAM16, PANX1, PAPPA, PAPSS1, PAPSS2, PARG, PARP4, PARP6, PCBP2, PCDH18, PCDH7, PCDHGC3, PCGF2, PCNX3, PCOLCE, PDCD6IP, PDE4A, PDE4DIP, PDGFRA, PDGFRL, PDIA3, PDIA4, PDIA5, PDLIM2, PDLIM3, PDLIM4, PDXDC1, PELP1, PEX11B, PEX14, PGAP6, PGD, PGM1, PGM3, PGS1, PHETA2, PHF10, PHF19, PHGDH, PHKA2, PHLDA3, PHLDB1, PHTF2, PHYKPL, PI4KA, PIAS3, PIEZO1, PIGC, PIGF, PIK3R1, PIKFYVE, PIP5K1C, PJA1, PKD1, PKD2, PKM, PLA2R1, PLAGL1, PLAT, PLAUR, PLBD2, PLCG1, PLD3, PLEKHF1, PLEKHG1, PLGRKT, PLIN3, PLOD1, PLOD2, PLOD3, PLPP1, PLPP5, PLPPR4, PLSCR4, PLTP, PLXDC1, PLXDC2, PLXNA1, PLXNB2, PMP22, PMPCA, PODN, POFUT1, POFUT4, POLD4, POLDIP3, POLR2J3, POLR3D, POSTN, PPFIBP1, PPIB, PPIC, PPIL2, PPM1K, PPP1CC, PPP1R9B, PPP3CA, PRDX4, PREB, PRELP, PRICKLE1, PRICKLE2, PRKCI, PRNP, PRR12, PRRC1, PRRC2B, PRRX1, PRSS23, PSAP, PSD3, PSME4, PTGFRN, PTGR3, PTK7, PTPA, PTPDC1, PTPN14, PTPN23, PTPRS, PTTG1IP, PUS7L, PXDN, PXN, PYCR1, PYGB, QPRT, QRICH1, QSOX1, QTMAN, RAB23, RAB24, RAB29, RAB31, RAB34, RAI1, RAI14, RALA, RAMP1, RANBP9, RANGAP1, RAP2B, RARRES1, RARRES2, RASA1, RASA2, RASA3, RBM4B, RBMS2, RCBTB2, RCC2, RCN1, RCN3, RECK, REXO2, RFLNB, RFTN1, RGMB, RGS10, RGS3, RGS4, RHBDD2, RHBDD3, RHOBTB1, RHOBTB3, RHOD, RHOG, RHOJ, RIC1, RIN1, RIN2, RNF128, RNF144A, RNF146, RNF149, RNF216, RNF217, RNF41, ROBO1, ROR2, RORA, RPLP0, RPN1, RPP25, RPS6KA4, RRAGB, RRBP1, RSAD1, RSPRY1, RUNX1, RUNX2, RUSC2, RUSF1, S100A10, S100A11, S100A13, S100A16, SAMD4A, SCAMP2, SCARF2, SCG5, SCMH1, SDC1, SDC2, SDF4, SEC13, SEC16A, SEC23IP, SEC24A, SEC24D, SEC31A, SEC61A1, SELENON, SEPTIN5, SEPTIN6, SERF2, SERP1, SERPINE1, SERPINE2, SERPINF1, SERPINH1, SESN3, SETD7, SETDB1, SEZ6L2, SF3A2, SFRP2, SFRP4, SFXN3, SGCD, SGIP1, SGSM2, SGSM3, SH3BGRL3, SH3BP5, SH3D19, SH3GL1, SH3PXD2A, SH3PXD2B, SHC1, SHC2, SHISA4, SHLD2, SHMT2, SIDT2, SIL1, SIRAL2, SIRT3, SLC12A9, SLC16A3, SLC1A4, SLC1A5, SLC20A1, SLC22A17, SLC23A2, SLC25A32, SLC25A43, SLC29A1, SLC2A10, SLC35B1, SLC35B2, SLC35E2B, SLC38A10, SLC38A6, SLC39A10, SLC39A13, SLC39A7, SLC39A8, SLC40A1, SLC44A1, SLC6A6, SLC71A1, SLC7A6, SLC9A1, SLF2, SLIT2, SMAD3, SMAD5, SMAD7, SMARCA2, SMARCB1, SMARCC1, SMCO4, SMG9, SMOX, SMPD1, SMPD4, SMPDL3A, SMYD2, SNAI2, SNAP23, SND1, SNTB1, SNX24, SNX29, SNX9, SOX4, SP1, SPARC, SPATC1L, SPATS2, SPATS2L, SPECC1L, SPG21, SPHK1, SPIN1, SPINT2, SPNS1, SPOCK1, SPON1, SPON2, SPRED1, SPRY1, SPRYD3, SPSB1, SQLE, SRD5A3, SREBF2, SRGAP2, SRPRB, SRPX2, SSC5D, SSH1, SSPN, SSR2, SSR3, ST3GAL2, ST6GALNAC6, STAM2, STARD9, STAT2, STEAP1, STK17A, STK17B, STMN1, STMN3, STMP1, STT3A, STXBP1, SUGCT, SULF1, SULF2, SUPT6H, SURF4, SVEP1, SVIL, SYNJ2, SZT2, TAB2, TAOK2, TARBP2, TARS1, TASOR2, TBC1D13, TBC1D16, TBC1D8B, TBC1D9, TBC1D9B, TBP, TCAF1, TCEA3, TCF12, TCF3, TCIRG1, TEAD1, TGFB1, TGFB3, TGFBI, TGFBR1, TGIF1, TGM2, THBS2, THBS3, THY1, TIA1, TIMP1, TIMP2, TK2, TLK1, TMED2, TMED3, TMED9, TMEM119, TMEM120A, TMEM167A, TMEM176A, TMEM176B, TMEM200A, TMEM214, TMEM216, TMEM243, TMEM258, TMEM39A, TMEM43, TMEM45A, TMEM69, TMEM87B, TMEM98, TMEM9B, TMSB10, TNC, TNFAIP6, TNFSF10, TNFSF13B, TNIK, TNKS2, TOM1, TOMM5, TP53I13, TPBG, TPP1, TPP2, TPST1, TPST2, TRABD, TRAF3, TRAM1, TRAM2, TRANK1, TRAPPC11, TRIM32, TRIM35, TRIO, TRMT10B, TRMT61B, TRPS1, TRPT1, TSHZ2, TSHZ3, TSKU, TSPAN11, TSPAN17, TSPAN9, TTC3, TTL, TTYH3, TUBB, TWF1, TWIST1, TWIST2, U2AF1, UACA, UBA7, UBAP2L, UBE4A, UBFD1, UBL4A, UBQLN4, UBR2, UBTD1, UBTD2, UBXN6, UBXN8, UFM1, UGDH, ULK3, UNC5B, UQCRHL, USB1, USP22, USP32, USP46, USP6NL, VAT1, VCAN, VCPIP1, VGLL3, VGLL4, VHL, VIM, VPS11, VPS13B, VPS39, VPS8, VWA1, VWA8, WDFY1, WDR11, WDR19, WDR46, WDR59, WDR75, WIPF1, WIPI1, WLS, WNT5A, WWTR1, XPNPEP1, XPO4, XXYLT1, YAE1, YEATS2, YIF1A, YIF1B, YIPF2, YIPF5, ZBED1, ZBTB41, ZC3H11A, ZC3H7B, ZCCHC14, ZCCHC24, ZDHHC1, ZDHHC16, ZDHHC20, ZEB1, ZFHX4, ZFP36L2, ZFTA, ZKSCAN1, ZNF160, ZNF280D, ZNF281, ZNF469, ZNF496, ZNF521, ZNF524, ZNF532, ZNF561, ZNF598, ZNF638, ZNF706, ZNF738, ZNF76, ZNF84, ZNF875, ZYX

Column: Table1.xlsx-Table_S9-Du_PanCancer_HTRA3_PanPC
Genes (353): ABHD16A, ABRACL, ACKR3, ACP5, ACTB, ADAMTS2, ADAP2, AFAP1L2, AHR, ALDOA, ALG9, ANXA6, AP2S1, AREG, ARHGAP24, ARHGAP26, ARHGDIA, ARHGDIB, ARPC3, ATP1B1, ATP5F1B, ATP5F1E, ATP5MC3, ATP6V0C, BAMBI, BASP1, BCL2L1, BGN, BLOC1S4, BMP1, BSCL2, C11orf98, C18orf32, C1QTNF5, C1QTNF6, C1orf56, CA2, CABIN1, CALR, CAMK4, CARD16, CASP1, CCDC146, CCDC3, CCDC68, CCDC74A, CCND2, CD163L1, CD248, CDC42BPA, CENPP, CERCAM, CFL1, CHCHD10, CHCHD5, CISD3, CLIC1, CMTM3, CMTM6, CNOT12, COL4A1, COL4A2, COL4A5, COL5A1, COL5A2, COL5A3, COL9A1, COLEC11, COMMD8, COTL1, COX4I2, COX5A, COX8A, COXFA4L2, CRIP1, CRIP2, CRMP1, CSK, CSPG4, CSRP2, CTSB, CTSC, CYBA, CYGB, DACH1, DAP, DBN1, DBNDD2, DENND2A, DKK3, DLST, DRAM1, DUSP6, ECM1, EDIL3, EEF1G, EFEMP1, EFEMP2, EFHD2, EGFLAM, EGLN2, ELOVL1, ENC1, ENG, EPB41L1, EPHA3, ERAP2, EXOSC7, EXT1, F2R, F3, FAM114A1, FAM162B, FHOD1, FKBP7, FMOD, FOXF1, FOXF2, FOXS1, FRZB, FSTL1, FZD1, GABARAP, GAPDH, GBP3, GMFG, GNB2, GNG10, GNG11, GNG2, GPBAR1, GPC4, GPRC5B, GPSM3, GRINA, GRM8, GUK1, GYPC, HLA-DRA, HMGN4, HOXB5, HSD11B2, HTRA3, HVCN1, IDH2, IFI27, IFI27L2, IFITM1, IFNGR2, IGFBP3, IKBIP, IL34, INPP5K, ISG20, ISL1, ISOC2, ITGA1, ITGA4, ITPRIPL2, JCHAIN, KCNS3, KEAP1, KRT18, KRT8, LAMA4, LAMB1, LAMC3, LCP2, LDB2, LDLRAP1, LGALS1, LIMD2, LIMS1, LOXL2, LPL, LRRC4B, LTBP4, LURAP1L, LYRM4, LYST, MAFK, MARCKS, MARCKSL1, MASP1, MCAM, MCRIP1, MEST, MIF, MKKS, MMP11, MRPL38, MRPS2, MRPS24, MRPS6, MRTFB, MT-ATP8, MT-ND4L, MT-ND6, MTG1, MXRA8, MYD88, MYL12A, MYL12B, MYO10, NAAA, NDUFAF4, NDUFB2, NEO1, NGRN, NHERF1, NICOL1, NID2, NME2, NPTN, NREP, OAF, OLFM2, OLFML2A, OSTF1, OVCA2, P2RX3, P4HB, PAG1, PAK1, PAMR1, PCDH18, PDE8B, PDIA5, PDLIM1, PDZD2, PFN1, PHLDB3, PIEZO2, PLAT, PLAU, PLOD1, PLOD2, PLPPR2, PLSCR3, POLD4, PPIA, PPIB, PPP1CA, PPP1R14A, PRDM1, PRSS23, PSD3, PSMA6, PSMB10, PSMB9, PSME2, PTGDR2, PTP4A1, PTPRM, PYCARD, RAB24, RAP1B, RARG, RASL12, RBP1, RFTN1, RGS10, RGS5, RGS7BP, RHOA, RHOC, RNASEK, RP9, RPL17, RPN1, RPS6KA2, RPS7, RTL8C, RTN2, S100A11, S1PR5, SAMD14, SCAMP3, SEC61G, SELENON, SELENOW, SEMA5B, SEPTIN11, SEPTIN9, SERPINB6, SERPINE2, SERPINH1, SGK1, SH3BGRL3, SLC25A39, SLC2A6, SLC5A3, SLC61A1, SMARCB1, SNAI2, SOX4, SPARC, SPON2, SPRY1, SPRY4, SRP9, SSRP1, STARD4, STMN1, STOM, STT3A, SYDE1, TAGLN2, TBC1D10A, TES, TESC, TGFB2, THBD, THY1, TM9SF1, TM9SF2, TMEM132A, TMEM204, TMEM35B, TMEM74B, TMSB10, TNFAIP1, TNS3, TOMM5, TP53I3, TPM4, TRAPPC5, TRIB2, TSPAN12, TSPAN15, TSPAN4, TSPAN5, TUBA1A, TUBB, TUBB3, TVP23B, TXN2, UACA, UBE2V1, UQCR11, VAT1, WARS1, WBP1, WDR41, WDR77, WFDC1, WIPI1, XPNPEP1, YIF1B, ZCCHC14, ZDHHC1, ZMIZ1, ZNF362

Column: Table1.xlsx-Table_S9-Du_PanCancer_IL6_iCAF
Genes (671): ABCC3, ABCC4, ABHD16A, ABHD5, ABL2, ABRACL, ACKR3, ACKR4, ACO1, ACSL1, ACSL4, ADIPOR1, ADM, ADRM1, ADSS2, AGT, AHR, AHSA1, AIFM2, AK2, AK4, AKR1B1, AKR1C1, ALAS1, ALDOA, ALDOC, ALG2, ALG3, AMPD3, ANGPTL4, ANKRD28, ANKRD37, ANPEP, ANXA5, AP1S2, AP2S1, APBA2, APH1B, AREG, ARFGAP3, ARHGAP22, ARHGEF19, ARL6IP6, ARL8B, ARPC5L, ARSG, ASAP1, ASL, ASPHD1, ASS1, ATF5, ATP13A3, ATP1B3, ATP2B1, ATP6V0B, ATP6V0C, ATP6V1C1, ATP6V1D, BACC1, BACH1, BAG3, BAMBI, BASP1, BAX, BAZ1A, BCAT1, BCKDK, BDKRB1, BDKRB2, BDNF, BEST1, BET1, BID, BMP2, BMP7, BNIP3, BNIP3L, BPGM, BTG3, CA12, CA9, CACYBP, CARD19, CAV1, CBX3, CCDC117, CCDC71L, CCDC85B, CCL20, CCL3, CCN4, CCND1, CD276, CD44, CD59, CD68, CD82, CDCP1, CDK2AP2, CDK5, CDKN1A, CEBPB, CEBPG, CEMIP, CFAP69, CFB, CHI3L1, CHI3L2, CHIC2, CHN1, CHORDC1, CHST15, CHST2, CIAO2B, CISD2, CKS2, CLCF1, CLEC2B, CLIC6, CLMP, CMIP, CNIH1, CNIH3, COA6, COL27A1, COL5A3, COL7A1, COTL1, COX5A, COXFA4L3, CPEB4, CRADD, CREB5, CREG1, CSF3, CSGALNACT1, CTSB, CTSL, CXCL1, CXCL2, CXCL3, CXCL5, CXCL6, CXCL8, CYLD, CYP26B1, CYP51A1, DAXX, DCBLD1, DDIT4, DDX49, DEDD2, DIO2, DNAJA4, DNAJB11, DNAJB9, DNAJC25, DPP4, DSEL, DUSP10, DUSP14, DUSP3, DUSP4, DYRK3, EBNA1BP2, EEF1E1, EEF1G, EFHD2, EGLN3, EIF2S1, EIF4EBP1, EIF5A, ELK3, ELL2, EMC3, EMC6, EMP3, ENO1, ENO2, EOLA2, ERN1, ERO1A, ERRFI1, ETS1, ETS2, ETV4, EVA1A, EVI2A, EXOSC5, FADS1, FADS3, FAM110B, FAM167A, FAM174C, FAM20C, FBXO32, FDX1, FGF2, FKBP11, FKBP4, FOSL1, FST, FTH1, FTL, FUNDC2, FXYD3, FXYD5, G0S2, GAPDH, GBE1, GDF15, GFPT2, GJA1, GK, GLIPR1, GLIS3, GLRX, GNAI1, GOLT1B, GPI, GPR176, GPR68, GPSM3, GPX1, GRAMD1A, GREM1, GRPEL1, GSTO1, GYS1, H1-0, H1-2, H1-4, H2AC6, H2BC12, HAS2, HGF, HGS, HIF1A, HILPDA, HK2, HM13, HMGA1, HMGA2, HMGB3, HMOX1, HPCAL1, HRH1, HS3ST3A1, HS3ST3B1, HSBP1L1, HSD17B2, HSP90B1, HSPA13, HSPA5, HSPA6, HSPA8, HSPA9, HSPD1, HSPE1, HSPH1, IER3, IFFO1, IGF2BP2, IKBIP, IKBKE, IL11, IL13RA2, IL17RA, IL1B, IL24, IL32, IL33R, IL4I1, IL4R, IL6, IL7R, INHBA, INSIG1, INSIG2, IPMK, IPO5, IRAK2, ISCA1, ISG20, ITGA2, ITGA5, ITPRIP, KCTD13, KIFC3, KLHL2, KLHL5, KRT19, LACC1, LAGE3, LAMA5, LAMC3, LDHA, LGALS1, LMAN1, LOX, LOXL2, LPXN, LRRC59, LRRFIP1, LTAP1, LYPLA2, MAD2L2, MAGOHB, MAP1LC3B, MAP2K1, MAP2K3, MAP3K8, MAPK6, MAPKAPK2, MARCHF3, MASP1, MCRIP2, MFSD1, MGST1, MIF, MIMS1, MMADHC, MMD, MME, MMP1, MMP14, MMP3, MMP9, MPG, MRPL14, MRPL17, MRPL52, MRPS24, MRPS28, MRPS6, MSANTD3, MSC, MSX2, MT1E, MT1F, MT1G, MT1X, MT2A, MTCH2, MTFP1, MTHFD2L, MUC12, MYDGF, MYO10, MYO1B, MYO5A, NAA50, NAMPT, NBPF19, NDNF, NDRG1, NDUFV2, NECTIN2, NEDD4, NEK6, NFIL3, NFKB2, NIBAN2, NINJ1, NMB, NME1, NOP10, NOP16, NOTCH2NLA, NPAS2, NPM1, NQO1, NR1D1, NRG1, NTMT1, NUDT5, NUP58, NUS1, OAZ1, OCIAD2, ORMDL2, OSTC, OVCA2, OXSR1, P4HA1, P4HA3, P4HB, PAG1, PAICS, PAM16, PANX1, PAPPA, PAQR5, PCBP3, PCNX1, PDCD5, PDE4B, PDLIM4, PDPN, PERP, PES1, PET117, PFDN2, PFKFB3, PFKFB4, PFKP, PFN1, PGAM1, PGK1, PHC2, PHLDA1, PHLDA2, PIM3, PITPNC1, PITPNM1, PKIG, PKM, PLAU, PLAUR, PLEKHB2, PLEKHO1, PLIN2, PLOD1, PLOD2, PLOD3, PLPP5, PMAIP1, PMM2, PNP, PNPLA8, POLR2H, POMP, POPDC3, POU2F2, PPIF, PPME1, PPP1R18, PPP3CC, PRDM1, PRELID1, PRR16, PSMA5, PSMA6, PSMC6, PSMD14, PSMD2, PSMD7, PSMD8, PTGES, PTGS1, PTGS2, PTHLH, PTMA, PTP4A1, PTPN12, PTPRE, PTPRN, PTRH2, PTTG1, PTX3, PVR, RAB13, RAB31, RAB3B, RAB5IF, RABGGTB, RAC2, RAI14, RALA, RAMP1, RAP1B, RASSF8, RBM18, RCAN1, RELB, RGS19, RGS3, RGS4, RGS5, RHBDF2, RHOQ, RIN1, RIPK2, RIPOR3, RNASEK, RND3, RPL17, RPL22L1, RPL28, RPL39, RPLP0, RPS19, RRAD, RRP9, S100A2, S100A3, S100A9, SACS, SALL1, SAT1, SBSN, SCAND1, SCD, SCG5, SCN1B, SDC4, SDF2L1, SEC11C, SEC24A, SEC61B, SEC61G, SELENOM, SERINC2, SERPINB8, SERPINE1, SERPINE2, SEZ6L2, SGCB, SGIP1, SGK1, SH2B3, SHMT2, SINHCAF, SIRPA, SIRT7, SLC11A2, SLC16A1, SLC16A3, SLC1A3, SLC22A4, SLC23A2, SLC25A3, SLC25A37, SLC26A6, SLC2A1, SLC2A6, SLC30A1, SLC31A1, SLC36A4, SLC38A5, SLC39A14, SLC39A8, SLC3A2, SLC43A3, SLC6A8, SLC75A1, SLC7A5, SMAGP, SMIM12, SMIM29, SMIM3, SMOC1, SMOX, SMS, SNAPC1, SNRPB, SNX10, SNX9, SOD2, SPAG4, SPHK1, SPINK1, SPON2, SPP1, SPTSSA, SQOR, SQSTM1, SSH1, ST3GAL1, STAMBPL1, STARD13, STC1, STC2, STEAP1, STEAP2, STIP1, STK17A, SUGT1, SUPV3L1, SURF4, SYNGR2, SYNJ2, TAF13, TAF1D, TAGLN2, TARS3, TBX3, TCIM, TDO2, TEAD4, TFAP2C, TFPI2, TFRC, TGFB2, TGFBI, TGIF1, THEMIS2, TIMM17A, TIMM23, TKT, TM4SF1, TM9SF1, TMED5, TMEM132A, TMEM158, TMEM165, TMEM208, TMEM38B, TMEM45A, TMUB1, TMX1, TNC, TNFAIP3, TNFAIP6, TNFAIP8, TNFRSF11B, TNFRSF12A, TNFRSF21, TNIP1, TOM1, TOMM20, TPBG, TPI1, TPST2, TRAF3IP2, TREM1, TRIB1, TRMU, TRPA1, TSFM, TSPAN11, TSPAN13, TSPAN5, TTYH3, TUBA1C, TUBB3, TUT7, TVP23B, TWIST1, TWIST2, TXN, TXNDC17, UBALD2, UBD, UBE2D1, UBE2D3, UBE2V1, UBTD1, UCK2, UFM1, UGCG, UPP1, UQCRC1, UQCRH, UQCRHL, VASN, VDAC1, VEGFA, VPS37C, WDR54, WIPI1, WNT2, WNT5A, WTAP, YARS1, ZC3H12A, ZFAND2A, ZNF281, ZNF622, ZNG1B, ZPR1
